Source: Rummagene, which extracts columns of genes from supplementary tables. Genes are given as human symbols even where the study used another organism, and not in the table's order.

Genes (383): ABCB1, ABCC1, ABCG2, ACER2, ACHE, ACP1, ACVRL1, ADCYAP1R1, ADRA1A, ADRA2A, ADRA2B, ADRA2C, AGTR2, AHR, AKR1B1, AKR1B10, ALDH1A2, ALDH1B1, ALDH2, ALOX12, ALOX15, ALOX5, ALPI, AMY1A, AMY1B, AMY1C, AMY2A, APP, AR, AURKA, B4GALT1, BACE1, BCHE, BRAF, BRD9, BRSK1, CA1, CA12, CA13, CA14, CA2, CA3, CA4, CA5A, CA5B, CA6, CA7, CA9, CALM1, CAMK2A, CAMK2B, CBR1, CCNA2, CCND3, CCNT1, CD81, CDC25B, CES1, CES2, CHEK1, CHRM4, CHRM5, CISD1, CNR1, CNR2, COMT, COXFA4, COXFA4L2, CREB1, CSNK1A1L, CXCR3, CYP19A1, CYP1A1, CYP1A2, CYP1B1, CYP2C8, CYP2D6, CYSLTR1, DAGLA, DAPK1, DAPK3, DHCR7, DNM2, DPP4, DRD1, DRD2, DRD3, DRD4, DRD5, DUSP3, DYRK1A, DYRK3, DYRK4, EBP, ELAVL1, ENPP2, EP300, EPHX1, ERAP1, ERCC1, ERCC4, ERCC5, ERN1, ESR1, ESR2, ESRRA, F3, FAAH, FFAR4, FGF1, FGF2, FKBP1A, FOS, FSHR, FUT4, FUT7, GFER, GLO1, GLRA1, GLRA2, GPR174, GPR34, GPR35, GPR84, GRK6, GUSB, HAO1, HCN4, HCRTR1, HCRTR2, HEXA, HEXB, HIF1A, HK1, HK2, HPSE, HRAS, HSD11B2, HSD17B1, HSD17B3, HSF1, HSPA1A, HSPA5, HSPA8, HTR1A, HTR2B, HTR7, IGF2R, IGFBP5, IKBKG, IL2, IL6, JUN, KCNA3, KCNB1, KCND3, KCNN1, KCNN2, KCNN3, KDM2B, KDM4E, KDM5A, KDR, KIF20B, KIT, KLK2, LDHB, LGALS1, LGALS3, LGALS4, LGALS7, LGALS7B, LGALS8, LGALS9, LPAR1, LPAR2, LPAR3, LPAR5, LRP6, LTB4R, LYPLA1, LYPLA2, MAN2B1, MAOA, MAOB, MAP2K1, MAPT, MDH1, MET, MGMT, MMP15, MMP16, MMP26, MNAT1, MPG, MPO, MT-ND1, MT-ND2, MT-ND3, MT-ND4, MT-ND4L, MT-ND5, MT-ND6, MTNR1A, MTNR1B, NAE1, NDUFA1, NDUFA10, NDUFA11, NDUFA12, NDUFA13, NDUFA2, NDUFA3, NDUFA5, NDUFA6, NDUFA7, NDUFA8, NDUFA9, NDUFAB1, NDUFAF1, NDUFAF2, NDUFAF3, NDUFAF4, NDUFB1, NDUFB10, NDUFB11, NDUFB2, NDUFB3, NDUFB4, NDUFB5, NDUFB6, NDUFB7, NDUFB8, NDUFB9, NDUFC1, NDUFC2, NDUFS1, NDUFS2, NDUFS3, NDUFS4, NDUFS5, NDUFS6, NDUFS7, NDUFS8, NDUFV1, NDUFV2, NDUFV3, NEK6, NFE2L2, NFKB1, NLRP3, NMUR2, NOX4, NPBWR1, NQO1, NR0B1, NR4A2, NRAS, NUAK1, ODC1, OPRD1, OPRK1, OPRM1, OXER1, P2RY10, P2RY14, P4HB, PADI1, PADI2, PADI3, PADI4, PAM, PAX8, PBK, PDE1A, PDE1B, PDE4A, PDE4B, PDE4D, PDK3, PDK4, PGD, PGF, PKN1, PLA2G2A, PLA2G2D, PLA2G4A, PLA2G4B, PLA2G5, PLAA, POLA1, POLB, POLH, POLI, POLK, POLL, POLM, PON1, PPARG, PTAFR, PTGES, PTPN1, PTPN2, PTPN6, PTPN7, PTPRC, PTPRCAP, PTPRS, PYGB, QDPR, RAD52, RAF1, RARB, RBBP9, RCE1, RIPK3, RNASEH1, S1PR1, S1PR2, S1PR3, S1PR4, S1PR5, SCN3A, SELL, SELP, SHBG, SIGMAR1, SLC10A2, SLC16A3, SLC18A2, SLC22A2, SLC22A3, SLC22A8, SLC28A2, SLC28A3, SLC29A1, SLC37A4, SLC5A1, SLC5A11, SLC5A2, SLC5A4, SMAD3, SPHK1, SPTLC1, SPTLC2, ST3GAL3, ST6GAL1, STAT1, STK17B, STS, TAOK1, TAS1R1, TAS2R31, TCF4, TDP1, TERT, THRA, TLR2, TLR3, TLR4, TMIGD3, TNKS, TNKS2, TNNC1, TNNI3, TNNT2, TOP1, TOP2A, TOP2B, TREH, TRPM8, TRPV1, TSSK2, TTL, TTR, TUBB1, TUBB3, TYR, UBLCP1, VEGFA, XDH, XPO1, YARS1
Column: Table1.xlsx-table_S3-Unnamed_1

Genes (90): ABCB1, ABCC1, ABCG2, ACHE, ACP1, AKR1B1, AKR1B10, ALDH1A2, ALDH1B1, ALOX12, ALOX15, ALOX5, AMY1A, AMY1B, AMY1C, AMY2A, APP, B4GALT1, CA12, CA13, CA14, CA3, CA4, CA5A, CA5B, CA6, CA7, CA9, CALM1, CBR1, CISD1, COL18A1, COXFA4, CREB1, CYP1A1, CYP1B1, CYP2C8, DAPK1, DRD1, ELAVL1, EP300, ERN1, ESR1, ESR2, F3, FGF1, FGF2, FOS, FSHR, FUT7, GLO1, HRAS, IKBKG, IL2, IL6, JUN, KCND3, LGALS1, LGALS3, LGALS7, LGALS7B, LGALS9, MAOA, MAPT, MPO, NDUFAB1, NDUFAF1, NFKB1, NOX4, NQO1, ODC1, P4HB, PGF, PTPRS, QDPR, SELP, SHBG, SIGMAR1, SLC22A3, SLC28A3, SLC5A1, SLC5A2, ST6GAL1, TERT, TNKS, TNKS2, TTR, TUBB1, TYR, XDH
Column: Table1.xlsx-table_S4-Unnamed_8; Table1.xlsx-table_S4-Unnamed_16

Genes (13): AHR, CA2, IL2, IL6, JUN, NFE2L2, NFKB1, PPARG, ST6GAL1, TLR2, TLR3, TLR4, TRPV1
Column: Table1.xlsx-table_S9-Unnamed_5

Paper: PMC13645522
